Paper: PMC5289428
Gene lists read by software from the paper's tables and supplementary files (Rummagene). Names were converted to human gene symbols, whatever the organism studied; row order is not kept.

Column: pone.0170181.s001.docx-0-Symbol
Caption: Seventy-one (71) breast cancer risk SNP were analyzed in this report; see **S1 Table**  Identifiers and genomic contexts of 71 breast cancer risk SNP.Context as determined by Bioconductor TxDb.Hsapiens.UCSC.hg19.knownGene. GTEx version 6 was searched for cis-associated expression in breast mammary tissue.(DOCX)  Click here for additional data file
Genes (24): CCDC170, ZNF365, RAD51B, RALY, EMID1, STXBP4, TGFBR2, ZMIZ1, BABAM1, FTO, TET2, TCF7L2, ANKLE1, CASP8, DCLRE1B, LGR6, PAX9, MDM4, PEX14, LSP1, ITPR1, ARHGEF5, ADAM29, BRCA2
